Paper: PMC11401929
Source: Rummagene, which extracts columns of genes from supplementary tables. Genes are given as human symbols even where the study used another organism, and not in the table's order.

Column: 41467_2024_Article_52105.nxml-Table_1-Gene; 41467_2024_52105_MOESM4_ESM.xlsx-SD6-Unnamed_7; 41467_2024_52105_MOESM4_ESM.xlsx-SD7-Unnamed_1
Genes (47): ACACB, ADRB1, AHR, ANGPTL4, APOB, ARID1A, AXL, B3GNT4, CD248, COBLL1, CRTAC1, EYA2, FADS2, FARP2, FGFR2, GADD45G, HNRNPK, INSR, IRS1, KCNH2, KLF14, LPL, NEK4, NTAN1, PCCB, PDE3A, PEMT, PLA2G12A, PLA2G6, PLCB3, PPARG, QKI, RBPJ, RNF168, RREB1, RSPO3, SIPA1, SNX10, THRB, TNFAIP8, TSC22D2, TTLL4, UBE2K, USP3, VEGFA, VGLL3, ZIM2

Column: 41467_2024_52105_MOESM4_ESM.xlsx-SD1-Supplementary_Data_1_251_TG_HDL_Genomic_risk_loci
Genes (230): ABCA1, ABCA8, ACACB, ACP2, ACSL6, ADH4, ADRB1, AFF1, AHNAK, AHR, ALDH1A2, ALPK2, ANGPTL4, ANKRD28, AOC1, APOB, APOC1, APOH, ARID1A, ARID5B, ARL15, ARMC2, ASAH1, ASAH2B, ASB9, ASXL2, AXL, AZIN1, B4GALNT4, BANP, BCL2L11, BDNF, BEND3, BMAL1, BMP7, BMP8A, BPTF, BUD13, CAPZA2, CD248, CD300LG, CDCA2, CDKAL1, CELSR2, CENPE, CENPP, CEP68, CERS2, CETP, CHD4, CHLSN, CITED2, CMIP, CNTN2, COBLL1, COLEC12, COPB1, CPT1A, CRTAC1, CSF1, CTAGE1, CYP26A1, CYP7A1, DAGLA, DGKQ, DLG4, DMGDH, DNAH10, DOCK7, DOK7, DPYD, DR1, EBF1, EDA2R, EYA2, FADS2, FAF1, FAM13A, FARP2, FFAR4, FGFR2, FHL1, FIZ1, FLNA, GADD45G, GALNT2, GAS6, GCK, GCKR, GIMAP4, GPAM, GPIHBP1, GPR180, GSTA2, H2BC21, HMGA1, HNF4A, HNRNPK, HPN, HSPA4, HYOU1, INSR, IRS1, ITCH, IZUMO1, JMJD1C, JOSD1, KANK2, KCNH2, KCNJ2, KIF11, KIT, KLF14, KLF8, KMT2A, L3MBTL3, LAYN, LCORL, LEKR1, LILRA3, LIPG, LPA, LPL, MAFB, MAPK8IP1, MC4R, MEOX2, MFSD2A, MGRN1, MLXIP, MLXIPL, MOSPD2, MTARC1, MYPOP, NAT2, NCOA2, NFAT5, NFE2L3, NFIA, NISCH, NOP58, NUDT12, OPRL1, OR9G1, P2RX3, PACS1, PCCB, PCK1, PDE3A, PDIA3, PDXDC1, PEMT, PEPD, PGAP3, PGS1, PLA2G12A, PLA2G6, PLCB3, PLTP, PMAIP1, POR, PPARG, PPIE, PSKH1, QKI, R3HDM2, RAB40AL, RBPJ, REV3L, RGS12, RGS17, RIC8B, RMC1, RNF157, RNF168, RREB1, RSPO3, RTL9, SCARB1, SEC61B, SGPP1, SH3YL1, SIPA1, SKAP1, SLC16A9, SLC25A29, SLC30A10, SLC39A8, SLCO1B1, SNX10, SNX13, SOX7, SSBP3, SSC4D, SSPN, STON1-GTF2A1L, SULF2, SURF6, TAOK2, TCF15, TEX35, THRB, TIMD4, TM6SF2, TNFAIP8, TNFSF10, TNFSF12, TPM1, TPRA1, TRAIP, TRANK1, TRIB1, TRO, TRPS1, TSC22D2, TTLL4, TXNL4B, UBAP2L, UBE2K, USP3, VCAN, VEGFA, VGLL3, VPS13C, VPS53, YKT6, YTHDF3, ZFP64, ZIM2, ZNF652

Column: 41467_2024_52105_MOESM4_ESM.xlsx-SD2-Supplementary_Data_2_15_TG_HDL_Associated_Loci_from_Sex-stratified_GWAS
Genes (15): ANO6, CAND1, CAPN1, CDPF1, DNM3, ERICH2, FGFR1, MCHR2, PIK3R1, PNPLA2, RIC8B, RSPO3, SMIM20, YEATS4, ZPR1
